Paper: PMC10999702 (part 1 of 2)
Source: Rummagene, which extracts columns of genes from supplementary tables. Genes are given as human symbols even where the study used another organism, and not in the table's order.

Column: mmc2.xlsx-Sheet1-Supplementary_Table_1
Genes (12): TNIP1, GAPDH, ZNF292, SACS, CPLANE1, NFKBIE, ANKRD1, PDE4B, CX3CL1, RASSF9, ADAM23, NOS2

Column: mmc4.xlsx-Sheet1-Supplementary_Table_3
Genes (19): GJC3, CLCN5, TTK, IGF2R, ARAP2, MET, PCBD1, GLB1, VPS11, NECAP2, CAND1, TGFBI, DSE, FZD4, MBIP, FBXO7, FSTL5, SLC35F4, TERF2

Column: mmc5.xls-4quadrant_Type1-Symbol
Genes (1689): WNK1, MICALL2, NDST2, HARBI1, FOXO1, OGDH, TTL, COX7A2, SUMO3, RAP1A, ARPC1A, HYOU1, LMO4, PI4K2A, API5, GPC4, PSMC4, GPATCH8, FASTK, RPL19, CNP, ACTN4, RPLP0, SLC9A6, AXL, PDIA3, CRKL, IFT22, ERCC6L, MTMR3, HIRA, SRM, CALU, TRAF3, LAPTM4A, DCTN5, TMEM223, TAF5L, SOCS5, HAUS1, ATXN2L, EMP1, CPSF6, SLC2A1, POGLUT1, PSMD7, CTDSPL2, ACVR2A, FURIN, SPPL3, SARNP, SH3GL1, GOT2, RGMB, PTP4A2, FAAP24, PLPP6, PHLDA2, H3-3B, TOR1AIP2, STAT5A, SPOP, TMEM259, PLEKHO1, TOB1, POLR2M, SYNRG, TTC4, CACUL1, PIGS, TMEM69, TAMALIN, CTH, BEAN1, IFNGR1, FBXL4, GNG12, TOP2A, TOR1B, AMD1, ST14, HIGD2A, CREM, LGI3, MGAT3, KIAA1191, MT-ND5, IRX5, DDR2, PRRX1, GADD45B, GJC3, PGP, DCPH1, ABRACL, MRPS22, TRABD, STEEP1, SMIM19, EFNB1, NTN4, FEM1A, EDEM2, CERS2, FBXL18, TBC1D20, MRM1, EPB41L1, CLMP, TMEM60, MAPKAPK3, SPEN, SOBP, NDC1, TRPV2, MSTO1, PSMG1, RTN4, TLNRD1, MRPL51, DISP1, MNT, LARP4, SHISA4, NIPA2, PGAM5, SINHCAF, MYG1, CLTB, CGGBP1, PEX7, CSNK2A2, SRR, NACC2, PTTG2, SCAP, PPP3R1, GGPS1, RHBDD2, PNRC1, MTG2, CHTF8, UBALD1, PTP4A1, ACTR6, JMJD6, METTL21A, MIDN, U2AF1, TPI1, RBM4B, SPSB3, TASOR2, VAC14, ID2, NME2, DNAAF2, CYP3A4, HERPUD1, FAAP100, TICRR, PTPN9, UXS1, PLEKHM2, BMI1, THRB, MAN2C1, BTBD10, XYLT2, ANGPTL1, CDC20, ATPAF2, PPARD, GOPC, SYNC, MPG, MYBBP1A, DAP3, CENPM, NUP93, LRRC8C, VEGFA, STIM1, HAX1, SKA3, FTSJ3, STIP1, MIIP, ATP5PB, DUSP4, LPGAT1, ATG12, PHB2, SNAPC5, CDH15, WDR24, NUAK1, ALG12, RNASEK, TSPAN3, FLI1, PTX3, RPL32, TOB2, TXLNA, FTH1, ANGPTL2, NTMT1, TFIP11, NUDT5, BET1L, TCF3, RNF24, TIMP3, HAND2, TMT1A, PYM1, NACA, CDC42EP4, DCUN1D3, EXTL3, GTF2IRD1, SERTAD2, ADAMTS5, SELENOO, CENPW, CMKLR1, SEMA4B, TBCC, MAP2K7, ERC2, TMCC1, SCAMP3, CITED4, EYA3, FKBP2, TUBB4B, ATXN7, AKR1E2, SHC1, TBP, RPTOR, MALSU1, GDPGP1, LYRM4, NUDT6, TMEM250, IKBIP, TUFT1, MYL10, SPSB1, PLIN2, MYL6, RPL17, TENT4A, LIMA1, OSER1, BPHL, CDC42SE1, MYO1D, CHMP2A, AFG2A, IFT20, UBE2J2, MRPL27, G3BP1, CHN1, TBL1XR1, PSMD3, RRAGA, DSE, ZNF319, ICOSLG, RPL18A, ILK, NOTCH1, FLNB, GNPTG, PLPP7, FAM117A, DUSP7, ZFAND5, GLE1, DUSP5, IBA57, MNX1, RPS14, TMEM86A, TAF11, HAGHL, P4HA1, BACH2, TYW3, VPS25, BAG4, RPL30, PELI3, INHBB, SLC25A29, MAVS, ITPKB, SIAH1, TOE1, PDE3B, MED1, RMDN3, ZNF335, SNX24, IMMP1L, CPSF7, MACO1, SZRD1, ZSWIM1, CCDC15, FKBP5, WIPF2, MEST, R3HCC1L, NSUN4, ZNF787, GNA12, LMF2, LTBP1, ARF4, NFE2L2, NOM1, SEC61G, BLCAP, HMGN4, RAPGEF6, ATF6, WIZ, SLC35A5, TMEM263, ARG2, BACE1, AMDHD2, ACSL5, RDH14, BMP2K, CUL7, IST1, MECP2, PASK, RALBP1, KANK3, B4GALT5, NOP16, ARID5A, EDEM3, ATP11C, TNRC6C, AXIN2, RPS26, CKS1B, AFF4, CSNK1G1, PURA, PDIA6, MRPL10, GAR1, EIF2B1, CBLB, ZSWIM5, ACSL1, ZBTB43, BAHCC1, SAR1A, PPP6C, NPAS2, PRELID3B, LMF1, RNGTT, CHCHD5, CRELD2, MICAL2, OTUD3, CEBPZOS, MSL1, NFATC1, DDX6, EPHA7, PLEKHM3, LAMC1, RNASET2, CENPO, ABHD6, SLC49A4, POLRMT, PTGES3, ALG2, SMAD6, KDM2A, RIPK2, YIPF1, TAF6L, PIAS4, CIAPIN1, MTHFR, ERLIN1, SLC7A6OS, PRPS1, KCTD7, MOB4, PRR5, USP48, THBS1, PPM1L, SAMD11, C15orf61, TRMT11, PNO1, CCDC86, GFM1, HEMK2, TBX3, SMPDL3B, TMTC2, SYNCRIP, ACAD8, EEF2, TAF12, CRTC1, IFRD1, GTF2E1, SAMHD1, RPL31, SFXN4, NPM3, RNF145, BTG2, SLC38A10, ANKRD54, OCRL, ERGIC2, TMEM11, ADRB2, COG4, OSBP, EEPD1, TFCP2, FRS3, ECSIT, SSR2, SEC11A, MFSD12, TK1, NR3C1, LSM11, ZFAND2B, MOCS3, CLIC4, ADAP1, FMNL1, UBE2H, UBE2Z, ORMDL2, PLOD1, RAPGEF1, CEP68, CSNK1A1, DOT1L, ARHGAP1, PTPRG, MRPL21, PPP1R15B, MLEC, RNF26, TMEM94, HNRNPA1, BCAS2, DACT1, BNIP1, NECAP2, SLC19A1, GDI1, PSAT1, CORO1C, GNG2, COMMD5, YIPF4, CCL4, NAA30, DBI, GSTM3, NUDT3, PAPSS1, MRPL23, ZFP36L2, COX16, TMED2, CBX1, PLEKHB2, TGFBR2, MIOS, LSM1, PCDH18, THG1L, PIGF, POLR2K, CRLS1, BOD1, PCDHGC3, PWP2, STAT6, OGFRL1, SLC25A19, DAB2IP, PTRH2, IGF1R, MYD88, ATP6V1D, TBCCD1, SEC61A2, NUDT15, C1GALT1C1, DPT, OAT, LARP1, GATAD1, SPHK1, YWHAE, TGIF2, SH3RF1, ELOA, RNPEPL1, APLP2, KLHL25, NEU3, SLC39A9, RPP25L, RHNO1, TTYH2, CSDE1, RNF215, NAV1, IRS1, NDUFB2, CXCL8, NDUFAB1, DLGAP1, STIM2, APOLD1, EPHB3, TOMM6, MTCL2, IL16, NUP50, PPP2R2A, ZNF687, TUBD1, RHOC, ABCD2, RPL29, CDKN3, PRDX4, SNRPE, ATF4, NAT10, SERINC4, SCN1B, SPTY2D1, MCM5, RSBN1, STRADA, EDEM1, DENND5A, SLC18A1, BANF1, COX11, LDLRAD4, GABARAPL2, GAPDH, EMC7, MEF2D, FAM114A2, SLC30A6, CISH, SMG6, ZNF207, FKBP14, HEMK1, MIEF2, LMAN2, TMEM184B, EMC3, DHRS3, G3BP2, DESI1, TMEM242, LHFPL2, PSMB3, TRAF7, UBE2S, CSRP1, SUFU, UNC5B, PPP1R37, ROM1, FSTL5, PPP1CA, MMP15, RNF139, MLLT6, DTX2, VKORC1L1, MAD2L1BP, SETD7, MBD5, PRKAB2, POLR2F, RETREG3, QSOX1, CDADC1, DNAJC5, HDAC8, NCDN, CEBPB, TNFRSF10B, E2F1, HES1, SLC39A6, AGFG1, PXYLP1, TMLHE, PIGV, RNH1, RNF115, CHMP5, SIGMAR1, CNOT8, CAMK2N1, E2F4, ANKRD50, EDA2R, AK1, ATF1, SQLE, SLC35B2, SLC39A14, HK1, FANCF, SLC35E3, RFC2, ENC1, GORASP2, TGFB3, PHF5A, YTHDF3, SAP30, COX7C, SENP5, B3GNT9, CANT1, NFKBIE, COPS3, CDC6, PAK1, HADHB, ESS2, MRAS, FBXW5, ATP5MK, FLCN, NDUFAF4, MMAB, MREG, CRK, DHRS7B, CFDP1, CLP1, CTNND1, CCDC71, HDLBP, FAM171A2, PIK3CB, MAP1LC3B, MAML3, LIN54, DALRD3, RASSF3, SNRNP35, TWIST2, KCNN2, PLEKHO2, MARCHF4, GPAT4, ENAH, FEM1B, SETD1A, RPL36, UTP15, MAP2K3, CDK12, MIF, ZMPSTE24, CHST7, ZC3H8, PHLDA1, TRAPPC3, NAE1, PM20D1, FBXO5, MTUS1, DDX20, TGFBI, RPL23A, HNRNPH2, TNIP1, ABHD4, DDTL, CLIC2, LACTB, TIPE1, NFKBIA, KMT2D, SPRED1, PPM1B, SUSD6, ELL, FGFR1, TNC, PDCD6, SHF, BCL2L14, ISG20L2, MOB2, SAT1, TNFRSF6B, ZFP64, ISCU, NDUFS6, RPL12, DCAF7, UPRT, SDC4, ZBTB48, BCL2, CCDC28A, LASP1, TMSB4X, ATG4A, TRAPPC3L, MAFK, ATG9A, MRTFA, RNF220, ANP32B, ARRDC3, TNFAIP2, GTF2E2, HIPK2, GALC, UBXN10, ANKRD16, ETS2, NDUFB6, SRRD, NDUFS2, RSL24D1, TMOD4, ANTKMT, ARSA, PRSS23, ICMT, RAB31, TNFAIP8, SRC, RBM15B, PIK3R4, RIMOC1, NIFK, HSP90B1, INSR, SERPINE2, NDRG1, C12orf75, HSPA13, SLC30A7, ATOH8, MMGT1, SAMD4A, FNIP1, COL6A3, SLC39A13, CISD2, POFUT4, ACTA2, MRPS14, MCRIP1, TUBG1, ZNHIT3, KCTD20, CLEC16A, SRGAP2, BZW2, MAFF, STX8, PLCE1, ACTC1, ADAMTSL2, FGF2, SLCO5A1, TRIM8, FAF2, ARF6, CACTIN, JDP2, UBB, UBOX5, RPL3, CDK13, NLGN2, ROMO1, DAGLB, TIMM9, ANGPTL4, RANGAP1, YIPF3, ZC3H10, EME1, SELENOF, MTIF3, ERP29, GRPEL2, RPL5, NPTN, ARVCF, MTF1, TAF13, MRPS5, VAMP7, CCNT1, GMPPB, GNPNAT1, ACTN1, SNX33, COL1A2, B3GNT2, SH2B3, RUNX2, COA6, MKNK2, LIMD1, CNNM2, SLC43A2, FKBP7, PPP4R3A, RNF123, ENDOG, PHB1, TRIAP1, RPS13, TRMT61A, CERS5, RPL15, ATG13, DHX38, PSMA5, CCDC12, TMCC2, PHPT1, FBXL12, GPR137C, ANKZF1, MACF1, MRPL48, CTSH, THOC3, MCL1, FEZ2, ELF2, ZNF703, CHMP7, TXNL4B, EDC4, HNRNPD, POLR3H, THY1, CASP9, ATP6V0D1, ZFAND4, SPCS1, SFPQ, C7orf25, PGD, PDE4B, ASH2L, EPHA4, ZFP91, SIK1, TWF2, TSTD2, CCDC27, MFGE8, NAA10, RPL11, SRSF3, OGFOD1, GCH1, HDAC7, NOS1AP, ST3GAL3, BLMH, ADIPOR1, CLASP1, GBF1, SSNA1, PRDM4, EEFSEC, POLB, FAM171B, SHMT2, TOR2A, ASB8, C2CD2, RER1, BCAR1, HSD17B10, EZR, EFHD1, GAN, FANCD2, PYCR1, PRDX3, RPS19, NR2F6, SRP9, ARL5B, DNAJB5, ONECUT3, RACK1, CDK5RAP3, PHKG1, ACVR1B, ALG10, BIRC3, PID1, ACTR1A, JPT1, SELENOK, DEAF1, GLT8D1, SNRPC, HSPA5, KIAA2013, ZNF609, ABCF2, TBL1X, FDFT1, RBM7, CARHSP1, GATC, MITF, PSMD13, SS18L2, RBM14, RAB32, H6PD, FOXRED2, PCYT1A, TRAIP, RUNX1T1, SLC25A3, SERBP1, PFDN6, ARPC1B, CACYBP, YWHAG, SLC4A11, KLHDC10, CASP8, TMCC3, TOMM40L, SLC2A14, PMP22, TMEM186, TMEM123, SELENOI, RASSF8, TAOK1, RAN, PI4KB, KIRREL1, MINPP1, UNC13D, RPSA2, GPATCH4, MIEF1, PSMB7, ALDH3A2, POMGNT1, TMCO1, GPR68, SLCO4A1, SMCO4, JUN, IP6K1, DEF8, NUDT1, TMEM41B, ZBTB7A, BCDIN3D, THAP1, CDCA3, DNAL4, PEX10, MAGOH, DNLZ, EEF1AKMT2, CKAP4, FRMD6, CCND1, EXOC8, DLEC1, ARID5B, HAVCR1, RNF103, CHAC1, CYP51A1, C1orf50, SUPV3L1, GDF11, OSGEPL1, EHMT1, TMEM33, LRIG2, WDR74, RNF121, NSDHL, CCDC167, IER5L, HDHD2, DNAJB12, VEGFC, BAG3, PPP1R7, TTC28, POGLUT3, CARD19, USP14, EMC1, RAD23A, ZBTB46, DNAJB6, HSPA8, RUNX1, TMEM80, MAK16, RPL35A, IL4R, FOXG1, RPRD2, NDUFA8, LHX2, WDR82, TIPIN, MRPL16, USE1, SLC25A20, TMEM9B, RWDD4, NOP2, TLN1, RFX2, YOD1, H2AZ1, BUD13, SETD6, MICOS13, GALNS, EXOG, PACS2, MAP3K19, STX17, CLDND1, MARS2, GFOD2, BBS12, FDXR, NETO2, STT3B, MAPKAP1, ANKRD1, NOP58, LURAP1, LYSET, SOCS3, LAMB1, LAMTOR1, HK2, FBXL20, GBGT1, ZBTB25, TUBB6, SAV1, KCTD6, HSPD1, RPS21, IRF2BP2, H3-5, NAT9, CD82, SLC6A8, CIAO2A, PLEKHJ1, PHOSPHO1, EIF5A2, ITGB5, KLHL12, PHF12, ETFRF1, NUCLEOLIN, CDYL, ADIPOR2, AURKAIP1, PDIA5, TM7SF3, ASXL1, NPLOC4, SLC25A51, ODF2, RNF41, WSB2, C1S, VASH2, AXIN1, UBE2L3, ERGIC3, LRSAM1, LZIC, GLIS2, SRPRA, TXNDC11, PCDH9, C1QBP, SLC39A3, IGFBP4, DCAF15, MIER2, ATP2A2, CDC25B, SELENON, MGAT1, FBXO22, PSME3IP1, CNPPD1, PTK7, EXT1, FYN, THAP9, VPS51, MGAT2, GREM2, DDA1, TFEB, B4GALT2, EMG1, PLK1, COMMD2, QPCTL, ZFAND3, PDGFA, PTPN2, KMT5A, PPP2CA, WDR3, ARL8B, PANK2, TNIK, ALDOC, SEMA4C, MSX2, TTI1, RPL13, RPS7, TXNDC15, EIF4H, CEBPZ, SUMO1, GEMIN6, RHBDD1, PTPRS, EMC8, LEPROTL1, NUP153, SPRY1, SLC39A10, WDTC1, SCYL3, SLC43A3, LATS1, PIGY, KPNA4, IDH3B, KCNK1, EIF2B5, BRI3BP, SLX4, ERAL1, C22orf39, PSMA7, ABHD17B, INO80E, FBXL15, TIMM8A, FAHD1, B2M, SPARC, SETD2, ABCD4, FUT8, CNIH1, MRPS34, ZNRF3, NCS1, CSTF2, MT-ND1, SLC71A1, RASSF1, FOXN3, IMPDH2, BCOR, ODC1, TMEM35A, MTHFD2, ALKBH8, ALYREF, SPTLC2, SEC22A, RPA2, KANSL1L, ETV6, GPSM2, RARS1, MELK, HEY1, PPM1G, ATP1A1, PDE12, LZTS3, GALNT2, AKR7L, RPS23, MYH15, NDUFA13, HMGB2, MED13L, AIP, HS6ST1, SPC25, SDHC, RHOBTB2, DAG1, DUSP1, HYAL2, SLC16A3, ORMDL3, TP53RK, ZC3H12C, PIM1, TMPPE, SLC20A2, OSBP2, REL, RNF4, PUF60, SLC60A2, ZRANB1, STRIP1, FBXO44, ANKLE2, SDHAF2, STX10, GMEB2, MIOX, BTG1, TENM3, STIMATE, RUSC1, ARF3, RPL27A, PICK1, MRPS17, BATF, IGF2BP3, IL22RA1, MTERF3, SIAH2, PSMC3, FKBP9, C15orf40, LRRC75A, CORO1B, SEMA6A, VAV2, CTDNEP1, LTO1, NDUFA2, USP31, SSU72, AK2, FGGY, EIF2A, CAMLG, CCDC25, POLDIP3, KLF10, PPIL1, ZCCHC14, SBF1, MARCKSL1, RPS8, NINJ1, MRPL33, CLBA1, TMED10, SLC24A4, TMEM116, HEXIM1, PEX13, NOTCH2, HNRNPA2B1, SLC25A28, TSC22D2, SYDE2, ALG8, KIAA0319L, IAH1, CTDSPL, ZNF704, RPS27, SIVA1, GLT8D2, ARHGAP19, EIF4EBP2, FAM20B, SMUG1, SLC25A39, MDM2, NMT1, BEND3, NOCT, ZC4H2, MYNN, PPP1R16B, PYGO2, CEP97, SAE1, CCN1, CDK9, RNF11, METRNL, RNF14, TMEM18, ZNF410, SLA, RNF5, SCO2, STARD4, EGR1, SEC23B, GMPS, TIPRL, FGD3, CENPT, G0S2, HACL2, RPL27, CAMK1D, BCS1L, EHBP1, PRELP, CDK20, LUZP1, SGPL1, TRAP1, XPO6, ADRA1B, DNAJC7, PAQR8, HSD17B12, FCF1, CBX8, CUTC, ROR1, RAB1B, EMILIN2, NCALD, MED6, MRGBP, RNF166, UBL7, FNDC3A, IFNGR2, SMIM20, KXD1, MRPL50, SLC33A1, ARNT, ZDHHC7, TENT5B, TIMM10, SC5D, SLC35F6, RUNDC1, RPLP2, NTN3, LYSMD2, RGS3, CCNYL1, STARD3, PIGQ, ARL2BP, DCTN1, ATP6V0C, RFNG, TEX264, LRP6, ORAI3, DAPK3, SHQ1, UQCR11, PPP4R1, TNRC18, CHD8, ERN1, VTI1A, C1QTNF2, TSC22D1, NTHL1, ENO1, DDX23, SNX11, OGFOD2, COL1A1, NOP56, MVB12A, EDC3, MRPS23, PFDN5, UBN1, AHSA1, P4HB, CHST2, HSPB1, RSBN1L, NRP1, RPS15A, ATP23, SETD5, RAD1, NAPRT, CHST15, NAF1, DHX37, ABL1, PPP1R12C, DCUN1D2, CNBP, DUSP21, SLC35A3, DDX28, PCDH19, PPP2CB, COQ10A, TM2D2, SYN3, NCBP2, ZFAND6, OLFM1, GTPBP1, SH3PXD2A, TMEM203, SLC35E1, TXNIP, SLC25A14, TEAD3, STK38, ATXN1, UTP25, TMPRSS13, HPS6, PSMF1, AZIN1, MED20, MRTO4, SEC13, IL10RA, ILF2, TNIP2, SLC35A2, SLC7A3, LDHB, TIPARP, MTERF2, GLG1, MRPL40, BDKRB1, CX3CL1, STAM2, MRPS33, ZMYND19, NUP35, TCF7L2, RPL8, TDG, BCL2L10, SAMD8, HSF2, EIF3G, TMED7, SEC61A1, LSM8, GPKOW, SF3B5, QSOX2, MRPS24, RPN2, NIBAN2, EIF4G3, CHMP1A, SIX4, TMEM201, IGF2BP1, RCHY1, ATP6V1G1, TUBB2B, PSMB4, NEO1, NEK6, TSNAX, ZSWIM6, SOWAHC, DEDD, RAB20, ARL4C, SPRYD7, MXRA7, PPARA, ISCA2, COLGALT1, PLEKHM1, ATP5MG, IL10RB, TNFRSF21, LRRC38, PRR16, UQCRC2, NCOR2, MOGS, SH3PXD2B, ATXN7L3, ACP2, TMEM177, WARS1, BSG, WDR77, PPM1M, CYBA, NOC2L, EML4, APOO, RAB30, RAP2A, POGZ, SLC39A8, FLAD1, ST3GAL2, PEMT, SOCS2, LLPH, SLC39A7, DDX52, ACTG1, KLF3, ZDHHC18, FAM180A, SGMS1, CPEB1, SNAPIN, CFAP20, BHLHE40, AZI2, RPS29, TM9SF4, TFDP2, ZBTB26, INHBA, DBNDD1, DNAJC16, HSD11B2, CA9, EIF2S3, CNOT12, CALR, SIRT4, ORAI1, FDPS, F3, FHOD1, DLGAP4, LMNA, GJA1, TMEM120B, MRPL44, RAP2C, SMIM7, TET2, TSNARE1, GLOD4, GEM, ID4, HHEX, SPIRE1, CCN6, ARHGAP35, GPX4, BPNT2, DNAJA4, YIPF5, CDV3, UBA52, NKRF, OSTC, UVRAG, PHLPP2, ATP5MC1, TOR1A, POLR2C, TCOF1, PRSS35, SEH1L, MIEN1, MBD4, THUMPD3, POLR2E, KDELR2, MAP1LC3A, ATF3, THRA, CNOT11, SLC20A1, SNIP1, ATRIP, HAPSTR1, POR, PTMA, NCSTN, COMP, TMEM65, CDC26, FSAF1, ZYX, NAGLU, LBH, MAP1S, KBTBD8, MRPL17, ZFP36L1, NAA50, DDX41, ZNRF2, RBPJ, DHX57, NFKB1, ARL1, RPL4, DYM, EXOSC3, TPM3, PPIB, ENTPD7, SLC37A3, SLIRP, MAP3K2, USP19, KLHL5, DBF4B, PSEN2, SLC25A33, SHC4, IRF1, RXRA, VPS35, RANBP3, KLHL18, RNPS1, TMEM165

Column: mmc5.xls-4quadrant_Type2-Symbol
Genes (1144): GPM6B, ZNHIT3, DCAF15, SH3PXD2B, GLT8D1, RBM4B, DCUN1D3, STN1, GSTM2, SPCS3, SIRT6, EIF2S2, LETM2, HACE1, PAK3, ATP6V1D, PGK2, ZNF362, SPATS2, RPS6KB1, MRPL21, LRRC57, CDK12, LLGL1, GPI, ACADS, SHLD1, RPS17, CTNND1, TPI1, ALG6, SLCO5A1, XPO6, RAP2A, TMEM53, YWHAG, POLR2J, TCIM, RHNO1, ARF1, PHLDA2, LSM4, EIF2S3, KIAA0319L, FICD, CIAO1, SLC39A9, FOXO3, CTH, KMT2D, TARBP2, RNASET2, PSMD9, TMEM33, FGFR1, AAMP, SCAMP3, ENO1, EIF3I, C2CD2, KIF4B, GORASP2, C22orf39, MYC, MAPK4, DUSP7, SFPQ, CD81, CITED4, GALE, NEU3, POLR3K, NPM3, NDUFB3, TAMALIN, PPP3R1, SLIRP, UBE2H, PSMB3, CHAC1, EXOSC7, SLC2A1, TRUB2, ATG4A, CFAP20, C12orf75, TMEM258, COPZ1, TUBB2B, BRICD5, PPIH, MARK3, CNKSR3, NAV1, CORO1C, PCID2, ZNF365, MITF, KAT5, ACTR6, PUS3, DDX51, CUTC, TENM4, NHP2, NDC1, PFKP, ACTB, MTHFR, ACAD9, UBTD2, ACBD6, FDPS, ABCF2, TK1, NFKB2, SRC, PTCD1, COPE, NDUFA6, ICMT, TST, ARL8B, METTL18, DDA1, ARL4C, NMT1, NOMO1, FHL5, TBL1XR1, TMED10, RPL8, MED20, RPS21, TXNL4A, SNX12, GLCE, CCND1, MRPS31, ROM1, TAX1BP3, DBNDD1, NFU1, CX3CL1, FEM1B, N4BP3, ZBTB48, MOSPD1, RBM7, GDPGP1, TM2D3, ARPC2, ETFRF1, AKAP1, RPL26L1, COPS4, NACAD, DCTN2, RPS13, DHX37, SLC25A11, TIMM8A, FNIP1, G3BP1, TMPPE, RNF5, PSMC5, ST3GAL2, EEF2, ZNF142, ISCU, JUND, SURF6, NIPA2, POLL, CEBPG, MTFP1, KATNB1, PHETA1, NDUFA2, FNDC3B, DNAJB12, ERLIN1, TOB2, TRAPPC3, COA6, BSG, KCTD15, SLC10A7, GNG2, FUT8, FLNB, PCGF2, PPP1CA, HTRA2, ADAM8, CEBPD, PSEN2, SLC2A14, BUD23, MDH2, USF1, PIK3R3, TMEM41B, NLRC3, HDAC4, ATP6V0B, RNF123, MRPL57, UBAC1, HDGF, GLYCTK, TMEM11, ATP6V1E1, TUBA1A, G6PC3, HNRNPA0, ETF1, VKORC1L1, CTNNBIP1, ERP44, SLC6A8, EXTL3, HACL2, EHMT1, RAB1B, BCL2L10, RFC4, MGAT3, EPN2, IFT22, MMP23B, PSMD2, HYLS1, TEDC2, MRPL48, RHBDD2, KANSL3, UBN1, KDM2A, ZFAND3, AGFG1, OSGEPL1, PPIL1, AMACR, CLASP1, RPS19BP1, DLC1, SDC4, ST3GAL3, PPID, INSR, PRKCD, PIGBOS1, HYPK, ORAI3, PTPN9, ACVR2A, ACP2, CNPPD1, SYNGR2, GALNT11, GATAD1, NOTCH1, ISOC2, SLC37A1, SMIM29, ACCS, SGPL1, CKB, NEMP1, CCDC126, ZBTB45, DIPK1A, NCLN, CLDND1, PSMA6, SLC39A14, AFF2, PPP2CA, MOB2, SLC60A2, DBF4B, CS, RGP1, THBS1, ADAR, RWDD4, KLHL28, MTF1, SIK1, CHMP7, LRRC38, NKAPD1, CTNS, MED13, TRAIP, SH3GL1, EBNA1BP2, FARSA, ASCC1, ERP29, KIF26A, RPS16, NUDCD3, OXLD1, ZBTB11, METAP1D, SNRPE, MRPS30, CDK1, DNAJA2, TF, PDIA3, LOXL3, GTPBP1, DNAJB11, HYOU1, GPC4, PPIF, PSMD13, GOSR1, STK32C, LANCL2, KCTD9, TENT4A, C15orf61, OXNAD1, ERLIN2, ARHGAP24, CDC20, SHQ1, TBC1D7, SEC61B, TXN2, LAPTM4A, DPH1, TMEM203, SELENOT, GAR1, TSC22D1, KMT5A, STARD8, SMURF2, POLR2H, NOTCH2, DLX3, PLEKHB2, PRDM11, POLDIP3, PPP1R8, ZFP91, SF3B3, ROR2, UTP3, RAB28, NUBP2, EFNB2, SAMD8, MOB3C, COG6, PPM1D, DHX33, TNC, GLIPR2, MTX2, PPP1R37, PIGW, GNAI2, YTHDF3, COX6A1, EIF3D, ZFAND5, TMEM39A, TP73, B4GALT7, LIMD1, IL16, OTUB1, PRADC1, PTGES3, SNX11, CKAP2L, LOXL2, ID1, MCAM, BID, NTN4, SNRPD2, SEC13, TRMT61A, CNOT12, SPSB1, ATF3, MAP3K19, HAGHL, SMIM3, CDC42, TGFB1, KPNA2, CHST3, SLC27A2, UQCC5, CCDC51, SGF29, GAN, ARNT, ATMIN, PABPN1, NAGLU, QSOX1, BDKRB2, CPSF4, PCBD2, SYNJ2, SLC71A1, MEPCE, POLR1D, GMCL1, BORCS5, SNX24, RAP1A, PEX10, RUNDC1, DAPK3, CDV3, ZNF335, PPP6C, B3GNT2, AURKAIP1, TMEM116, KDM4A, DCAF8, PRSS23, SIAH1, MVK, DAG1, RABGAP1L, ENTPD4, SNAPC5, ADIPOR1, RALA, GMNN, PDE4B, TNRC6B, MAT2A, RPP38, NRBP1, NFIC, HNRNPA2B1, CDC42SE1, MED11, CAPZB, WDR77, PIH1D2, GALNS, FERMT2, ATP5MC1, KPNB1, HMG20B, REELD1, EIF4G1, IFIH1, BCAN, RACGAP1, UNC119B, DDTL, CDK9, CDK2, RNF24, MED8, SIGMAR1, EZR, ARL11, VPS72, ZNF281, PINK1, FGD3, RPL30, STX1A, ZSWIM8, MOB3A, ERCC6L, RPS11, BPHL, ATP2B4, EBP, PSMA1, MED10, SNRPN, IQCJ-SCHIP1, LIN54, MRPL18, DHX38, SNRPC, TPT1, PGP, GALNT2, TAGLN, PDIA5, STEEP1, TRIM50, DHX30, FLCN, PKLR, WDR13, CHTF8, SFT2D1, JPT1, POFUT1, CACYBP, UTP25, ZDHHC20, TMEM186, YKT6, DDR2, ANKRD54, H2AZ1, MIF, MSL1, ARCN1, SH3BGRL3, MTMR14, DAZAP1, ALG8, TLE2, CSF1, CAPG, CCDC15, STXBP1, ZNRF1, STUB1, TOE1, GPD2, SAMD11, YBX3, GREM2, TNRC18, TFEB, ZFAND4, MAP3K3, SET, TXNDC12, TTYH2, CENPI, HSD17B10, CDC25B, EXOC3L2, SLC16A5, TBC1D20, MAFK, NUCB2, TBP, PLA2R1, ZNF704, SHMT2, DDHD1, NAF1, RBM22, RNF4, CAV2, SRP14, HAUS1, PCBP2, B3GNT9, PMVK, CCM2, TRIR, MTERF2, EIF2AK3, MARCKS, IGF2BP1, RFTN1, SLC25A20, R3HCC1, PMP22, PCDH19, DNAJC7, RNF14, FBXO44, BCL2L14, ITGA3, NAA30, PIGS, RANBP3, WIZ, INPP1, AP2B1, PLK3, FN3K, RNF103, SLC5A6, RASSF1, THAP9, SC5D, SLC19A1, ECI2, CCS, B9D1, PMPCB, SCD, ZBTB44, AIP, HYAL1, SHISA5, PPT1, PEAK1, NAGA, E2F4, PDCD6, GNAZ, LIMK1, NANOS1, GFOD1, ERGIC1, PDCL3, NFE2L2, CRKL, NIBAN2, NDUFS1, USP14, SAR1A, GTF2B, HNRNPD, SNRNP200, VPS13B, ERN1, RPS25, RPS10, SFXN1, PIGT, TMEM115, MYL9, SLC35F5, ELF2, TAF11, MRPL12, NSUN4, TXNIP, ADAMTS4, ORMDL2, ETV6, TMEM14C, COX7B, SLC35E3, AMMECR1L, ADRA1B, RRP12, TMLHE, RIT1, RMI2, PYM1, MYL6, GPATCH8, POLR1C, SPPL3, SPTBN1, RPS26, SURF1, IPO13, H2AX, ANAPC15, ACOD1, SNIP1, PIGC, ELMO1, RAC3, SERTAD2, CBLL1, SEC22A, POP5, FOXO1, CASC3, ABHD4, PSME3, GRAMD2A, PRELID3A, SDAD1, SIK3, ANKRD1, ATP5MC3, LONRF1, CNOT11, ATP1B1, SUV39H1, SRPRA, C1orf50, ERH, UQCRC1, CEBPZ, RPS12, CFD, GRN, CHIC2, CEP44, MRPS2, COA4, GBX2, SLC66A1, DLGAP4, TEF, ALKBH5, TNPO3, HMGN4, RPS27, WAS, LSM3, PLA2G12A, ACSS2, RPL31, MLF2, ABHD17B, SLC35B1, CYP51A1, WDR81, STARD3, POMGNT1, MRPL40, NEO1, KANK3, MRPL20, ZNF593, INO80E, GRIA4, SRSF7, BMI1, AGAP1, EDEM2, NDEL1, COMMD8, CMTM3, FSTL1, LUZP1, POLR1F, NCDN, OSER1, NDUFAB1, SRM, KANSL1L, COQ8A, ADRM1, SSR2, KXD1, TMEM263, RAD23A, SAT1, TOR4A, LRRC8C, EHBP1, KMT5C, EML3, ANKLE2, WIPI2, DSE, QTGAL, NIFK, TBX2, RPS4Y1, ARF3, RNF145, PLK4, ATP5F1B, DDRGK1, CLMP, GTF2E2, ARHGAP31, TMEM120B, WDR82, CCNB1, SQLE, JKAMP, SLC20A1, CCDC167, IGFBP7, SLC30A7, DCBLD2, SPTSSA, BCAR1, MFGE8, RPL34, TTLL13, INHBA, PSMA7, ZDHHC5, SLC7A3, FBXO22, CHURC1, AGO3, GATAD2B, ATP5MF, ANGPTL2, GJC2, FAM3C, PLEKHA3, BAG5, COLGALT1, SEH1L, SMG6, UXT, PRELP, TRDMT1, RPA2, MLLT1, RPL15, SLC39A13, TIPIN, SRP19, FAM76A, H3-3B, MED24, APMAP, KLHL21, SSU72, PLK1, CDKN2C, PPP1R14B, ERGIC3, CCSER2, ARK2N, SHC4, CMKLR1, CRLS1, NCSTN, RPS27A, DALRD3, CRK, RFWD3, EWSR1, UQCR10, DPM1, RPL23, DPY30, SPTLC2, LONP1, RNF139, TMEM167A, ITPA, ARL1, RTN4, SETD5, PDXP, RNF11, OSBP2, CDC42EP4, FAM110B, GAS2L1, AXIN1, CERS2, ATP5MK, MAP2K3, EIF4A3, C4A, HMGCL, BNIP1, BTG1, ZNF622, BUD31, IP6K1, UCHL3, RPF1, TMA16, ZYX, SMYD4, MTG1, FAAH2, VGLL3, OXSR1, SSR3, HIGD1C, UQCRHL, RNGTT, NDUFS3, SYN3, MAP3K20, PGD, MFSD12, CBX8, MAP1S, LIMA1, CPEB1, TM9SF4, IFT20, RHOT2, CSNK1G1, LMF2, BACE1, RBM8A, CEBPA, TARDBP, DRC10, SAR1B, AARS1, ECH1, NCKAP5L, SRGAP2, PRICKLE2, TXNDC5, PSMB6, EXOSC8, UHRF1, SEPTIN11, MLEC, STAT5A, KLHL5, EI24, CARD19, PLEKHJ1, OSTC, METRN, ASB8, SLAIN2, AMOT, GOLT1B, HLF, IMMP1L, VEGFA, RC3H1, BAK1, PGM2, SLC11A2, HBP1, TIMM17B, LDHA, MYBL2, PHF5A, EPGN, MACF1, HK2, RDH10, CGGBP1, SNX21, TIMM13, PICK1, RPP25L, MICU1, HPGDS, ATAD3A, TTL, PPP1R3E, NDUFB10, HSPD1, SRSF1, AMDHD2, WASF2, TCF20, INTS11, ATG9A, CXCR5, CENPL, FDX1, PLEKHO2, TUBB6, PPP1CC, THAP4, GFPT1, UTP4, ILK, CCDC28A, ARID5B, GMPPB, NUDT16L1, TNFRSF21, LASP1, DNAAF10, MTCL2, SSNA1, FAM114A2, AMBRA1, KBTBD8, AIMP2, TOR3A, PPCS, COMMD3, CACNB1, FANCD2, PFDN2, TWIST2, INTS4, VAV2, PLOD2, RAB5B, SELENOI, TXLNA, BCL10, SRPRB, RAB20, EFHD1, KIAA1191, MYEF2, RCHY1, IMP4, ADAMTS10, MEGF9, TIMP3, ZBTB7A, OCRL, SLC35A5, GABARAPL2, FUS, COX10, AP3M2, CCNB3, RPL22, AMFR, PEA15, UQCRQ, GBF1, LARP4, GPS1, PPARD, OLFM2, SLC25A44, IFT52, GSTA3, ITGB3, STK40, PHF12, NSFL1C, BTF3, LIPT1, SNN, CLCN5, RAB30, SLC39A6, WBP2NL, DNAAF2, CEP68, CFAP92, DCTN5, RPS28, CCN1, JADE2, TBL3, SMO, PALD1, TATDN1, POLR2L, LBH, MRPS33, EMC1, CCT8, MMD, NLE1, SYNCRIP, OPTN, DPYSL2, LMAN1L, FBH1, IKBIP, DCAF7, PWWP2B, FBXO42, FEZ2, KLHL24, GRPEL1, FAXC, ARSB, TRAPPC4, TMEM9B, DYM, ICOSLG, COX7A2L, OGFOD2, WBP11, SBDS, TUBA1B, USP36, KDSR, ZFAND2A, PSMB1, LBR, FAM180A, ZSWIM1, THRA, MYO1D, NDUFA8, PALM2AKAP2, PGAM1, PEX7, PLEKHF1, CYCS, VASN, HSD17B12, TRAF1, MRPS28, MRPS21, NACC2, FMNL1, PRKAR2A, YIPF5, CNPY2, U2AF1, ESPL1, TIPE1, PTPN2, PDGFA, CHPT1, YIPF4, COLEC10, SRGAP3, RUMY1, IGFBP2, CARHSP1, STX17, SZRD1, SFXN4, RPLP2, HINT2, SF3B4, XYLT2, NSUN5, ELOF1, TRPS1, NIP7, HNRNPH2, SEC61A1, CAMK2A, PTPRF, ASXL2, BTBD10, TLN1, NSMCE3, RACK1, CCL20, B2M, TVP23B, TBC1D25, ANKRD11, WDTC1, MED4, ATP6V1G1, RNF41, MED16, DAD1, SRSF3, HERPUD1, SERBP1, SLC25A43, TMCO4, NHLRC3, AXL, TEX264, RELA, CALR
